Paper: PMC11864006
Gene lists read by software from the paper's tables and supplementary files (Rummagene). Names were converted to human gene symbols, whatever the organism studied; row order is not kept.

Column: ZJOM_17_2469894.nxml-Table_2-gene
Genes (7): PPIA TLR2 MT-CO2 TLR4 NOD1 ACTB NOD2
